Gene lists read by software from the paper's tables and supplementary files (Rummagene). Names were converted to human gene symbols, whatever the organism studied; row order is not kept.

Genes (67): ACAN ADAMDEC1 ADAMTS14 ARHGAP20 B3GNT3 BIRC5 CCL28 CCNB2 CCNP CDC25C CDCA2 CEACAM5 CENPA CENPI CHL1 CLDN11 CNTNAP2 COL17A1 DEPDC1 DEPDC1B ERCC6L ESCO2 ESM1 EXO1 F12 FAM13C FBN2 FGF2 FOSB FOXI1 GPD1 HBA2 HBB HMGCS2 HSD17B6 IL33 IL34 INHBA KLHL13 KLK4 KRT14 LAMA1 LGI4 LPL NCAPG NDC80 NGFR NTRK2 P4HA3 PACSIN1 PAMR1 PIGR PLIN1 PRIMA1 PRR11 PSAT1 PTN RAB26 RAMP1 RGMA RHBDL1 SPOCD1 ST8SIA1 STAC2 TNNT1 TSHZ2 XDH
Column: 12885_2018_4314_MOESM11_ESM.xls-p-infor-sig-Table_S6_Survival_prognostis_related_genes_from_cox_regression
Caption: expression levels significantly differed between the low- and high-risk groups (Fig. 3a, Additional file **11**)  Table S6. Survival prognostis related genes from cox regression. (XLS 22 kb)

Genes (121): ADAMTS16 ALOX15B ANKRD30A ANXA8 APLP1 ARHGAP11B ARHGEF38 AURKB BIRC5 C7 CALML3 CAMK2N2 CCDC160 CD207 CDC25C CDC45 CECR2 CENPA CENPI CHI3L2 CKAP2L CLIC6 CNTN3 COL17A1 COL4A6 CSDC2 CYP4F22 CYP4Z1 DEPDC1B DIRAS3 DSC3 DSG3 E2F8 ENHO ESPL1 FAT2 FCER1A FOXI1 GABRP GP2 GPRIN2 GRAMD2A GRP HMGCS2 IRX1 KCND3 KCNJ3 KIF14 KIF18B KRT14 KRT16 KRT17 KRT23 KRT5 KRT6B LCN2 LGR6 LRRC31 LTF MAK MCM10 MMP10 MND1 MSI1 MSMB MUC16 MUCL1 MYBL2 NALCN NEIL3 NEK10 NTRK3 OGN OSR1 PDZK1IP1 PHYHD1 PI16 PIF1 PIGR PIMREG PIP PPP1R1A PPP1R1B PRODH PROM1 PRR11 PTPRT RASSF10 RUMY1 SCGB1D2 SCGB2A2 SEMA3E SERPINA11 SERPINB5 SFRP1 SH3RF2 SKA1 SLC24A2 SLC34A2 SLC5A1 SLPI SOX10 SPC24 ST8SIA6 TBX1 TCN1 TFAP2B TMC5 TMPRSS3 TP63 TRIM29 TROAP TTC22 UBE2C VIPR2 VSIG2 VTCN1 VWA2 WNT11 ZBTB16 ZNF385D
Column: 12885_2018_4314_MOESM17_ESM.xls-low-high-test-diff-Table_S12_DEGs_screened_from_High_and_low_risk_groups
Caption: were positively correlated and 33 were negatively correlated with the risk score (Additional file **17**)  Table S12. DEGs screened from High and low risk groups. (XLS 31 kb)

Genes (310): ABCA6 ABCA8 ABCA9 ABCB1 ACAN ACTG2 ADAMDEC1 ADAMTS14 ADH1B ADIPOQ AK5 AKAP19 AKR1C1 AKR1C2 ANGPT1 ANLN ANXA8 AP3B2 APCDD1L ARHGAP20 ARHGEF4 ARTN ASF1B ASPM ATP6V0A4 AURKA AURKB B3GNT3 BCL11A BHMT2 BIRC5 BTNL9 BUB1 BUB1B C16orf89 C7 CALB2 CALML3 CAPN3 CAPN9 CAVIN2 CCDC78 CCL14 CCL21 CCL28 CCN4 CCNB2 CCNE2 CCNP CD209 CD36 CDC20 CDC25C CDC45 CDCA2 CDCA3 CDKN3 CDO1 CEACAM5 CEACAM6 CENPA CENPI CENPM CEP55 CES1 CFAP20DC CHL1 CHRDL1 CILP2 CKAP2L CLDN11 CLDN8 CLEC10A CLEC5A CLSPN CNIH2 CNN1 CNTNAP2 COL10A1 COL11A1 COL17A1 COMP CRABP1 CRYAB CST1 CXCL11 DEPDC1 DEPDC1B DIO1 DLGAP5 DMD DSC3 DSG3 DTL E2F7 E2F8 EBF3 EGFR ELF5 EME1 ENTREP1 EPHB6 ERCC6L ESCO2 ESM1 EXO1 F12 FABP4 FAM107A FAM13C FAT2 FBN2 FGF2 FMO2 FOSB FOXD2 FOXI1 G0S2 GABRD GABRP GJB2 GLYATL2 GNAL GPD1 GPRIN2 GRAMD2A GTSE1 HAGHL HAS3 HBA2 HBB HES6 HJURP HLF HMGCS2 HMMR HOXA7 HOXC11 HSD17B6 HSPB2 HSPB6 HSPB7 ID4 IGSF10 IL33 IL34 INHBA INMT IQGAP3 ITGA7 ITIH5 JPH2 KCNH1 KCNK15 KCNMB1 KCTD14 KIF14 KIF15 KIF18B KIF20A KIF2C KIF4A KIT KLHL13 KLHL29 KLK4 KLK5 KNL1 KRT14 KRT15 KRT16 KRT17 KRT5 KRT6B KRT81 LAMA1 LGI4 LGR6 LIPE LOXL4 LPL LRAT LRRC15 MAMDC2 MCM10 MCTP2 MELK MEOX1 MEOX2 MME MMP1 MMP11 MMP13 MMRN1 MND1 MUC16 MUCL1 MYBL2 NALCN NCAM1 NCAPG NCAPH NDC80 NEIL3 NEK2 NGFR NKAIN1 NPR1 NR4A3 NTRK2 NUF2 OGN OIP5 OXTR P4HA3 PACSIN1 PAMR1 PBK PCLAF PDE3B PDZD4 PI15 PIGR PIMREG PIP5K1B PITX1 PKMYT1 PKP1 PLA2G2A PLA2G4A PLAC9 PLCH2 PLIN1 PLIN4 PLK1 PLXNA4 PPEF1 PPP1R1A PREX2 PRIMA1 PROM1 PRR11 PSAT1 PTN PTTG1 RAB26 RAD51 RAD54L RAMP1 RBP4 RGMA RHBDL1 RIMS4 RNF150 RNF39 ROBO3 RRM2 RSPO3 RUMY1 RUMY4 RYR1 S100B S100P SAA1 SAA2 SACK1D SAMD5 SDS SEMA3D SERPINB5 SFRP1 SKA1 SKA3 SLC34A2 SLC5A1 SLPI SPC25 SPOCD1 SRMS ST8SIA1 STAC2 SYNGR3 SYNM SYT13 TDO2 TEDC2 TF TFPI2 THRSP TMEM220 TNFRSF10D TNFRSF18 TNNT1 TNXB TOP2A TP63 TPX2 TRIM29 TROAP TRPV6 TSHZ2 UBE2C UBE2T UHRF1 VSNL1 WDR62 XDH ZMYND10 ZNF334 ZNF695
Column: 12885_2018_4314_MOESM8_ESM.xls-hyper-test-Table_S3-1_List_of_DEGs_in_hypermethylated_group
Caption: levels (expression value < 5) were removed from TCGA dataset, leaving a total of 11,**8**  Table S3. Intersection of DEGs in hypo and hyper methylated groups. (XLS 96 kb)

Genes (216): ABCA8 ABCA9 ACAN ACTG2 ADAMDEC1 ADAMTS14 ADH1B ADIPOQ AKAP19 AKR1C1 AKR1C2 ANXA8 APCDD1L ARHGAP20 ARTN ASF1B ASPM AURKB B3GNT3 BCL11A BIRC5 BTNL9 BUB1 BUB1B CALB2 CALML3 CAPN9 CAVIN2 CCDC78 CCL21 CCN4 CCNB2 CCNP CDC25C CDC45 CDKN3 CDO1 CEACAM5 CEACAM6 CENPA CENPI CENPM CEP55 CES1 CFAP20DC CHL1 CHRDL1 CILP2 CKAP2L CLDN8 CLEC5A CLSPN CNIH2 CNTNAP2 COL10A1 COL11A1 COL17A1 COMP CRABP1 CST1 CXCL11 DEPDC1 DEPDC1B DIO1 DLGAP5 DMD DSC3 DSG3 E2F7 E2F8 EGFR ELF5 EPHB6 ERCC6L ESCO2 ESM1 EXO1 F12 FABP4 FAM107A FAT2 FBN2 FMO2 G0S2 GABRD GABRP GJB2 GNAL GPD1 GPRIN2 GTSE1 HAGHL HAS3 HJURP HLF HMGCS2 HMMR HOXC11 HSD17B6 HSPB6 HSPB7 ID4 IGSF10 IL33 IQGAP3 JPH2 KCNH1 KCNK15 KCNMB1 KIF14 KIF15 KIF18B KIF20A KIF2C KIF4A KLHL13 KLHL29 KLK4 KLK5 KNL1 KRT14 KRT16 KRT17 KRT5 KRT6B LGR6 LMO3 LOXL4 LRRC15 MAMDC2 MATN3 MCM10 MELK MEOX1 MEOX2 MMP1 MMP11 MMP13 MMRN1 MND1 MUC16 MUCL1 MYBL2 NCAM1 NCAPG NDC80 NEIL3 NEK2 NKAIN1 NR4A3 NUF2 OIP5 OXTR P4HA3 PACSIN1 PAMR1 PBK PCLAF PIGR PIMREG PITX1 PKMYT1 PKP1 PLA2G4A PLAC9 PLIN1 PLIN4 PLK1 PPEF1 PPP1R1A PPP2R2C PTN PTTG1 RAB26 RAD54L RAMP1 RBP4 RHBDL1 RIMS4 RNF150 RRM2 RSPO3 RUMY1 RUMY4 S100B S100P SAA1 SAA2 SACK1D SAMD5 SEMA3D SERPINB5 SFRP1 SKA1 SKA3 SLC34A2 SPC25 SPOCD1 SRMS STAC2 SYNGR3 SYNM SYT13 TDO2 TEDC2 TF TNNT1 TP63 TRIM29 TROAP TSHZ2 UBE2C UBE2T UHRF1 WDR62 ZNF695
Column: 12885_2018_4314_MOESM8_ESM.xls-hypo-test-Table_S3-2_List_of_DEGs_in_hypomethylated_group
Caption: levels (expression value < 5) were removed from TCGA dataset, leaving a total of 11,**8**  Table S3. Intersection of DEGs in hypo and hyper methylated groups. (XLS 96 kb)

Genes (313): ABCA6 ABCA8 ABCA9 ABCB1 ACAN ACTG2 ADAMDEC1 ADAMTS14 ADH1B ADIPOQ AK5 AKAP19 AKR1C1 AKR1C2 ANGPT1 ANLN ANXA8 AP3B2 APCDD1L ARHGAP20 ARHGEF4 ARTN ASF1B ASPM ATP6V0A4 AURKA AURKB B3GNT3 BCL11A BHMT2 BIRC5 BTNL9 BUB1 BUB1B C16orf89 C7 CALB2 CALML3 CAPN3 CAPN9 CAVIN2 CCDC78 CCL14 CCL21 CCL28 CCN4 CCNB2 CCNE2 CCNP CD209 CD36 CDC20 CDC25C CDC45 CDCA2 CDCA3 CDKN3 CDO1 CEACAM5 CEACAM6 CENPA CENPI CENPM CEP55 CES1 CFAP20DC CHL1 CHRDL1 CILP2 CKAP2L CLDN11 CLDN8 CLEC10A CLEC5A CLSPN CNIH2 CNN1 CNTNAP2 COL10A1 COL11A1 COL17A1 COMP CRABP1 CRYAB CST1 CXCL11 DEPDC1 DEPDC1B DIO1 DLGAP5 DMD DSC3 DSG3 DTL E2F7 E2F8 EBF3 EGFR ELF5 EME1 ENTREP1 EPHB6 ERCC6L ESCO2 ESM1 EXO1 F12 FABP4 FAM107A FAM13C FAT2 FBN2 FGF2 FMO2 FOSB FOXD2 FOXI1 G0S2 GABRD GABRP GJB2 GLYATL2 GNAL GPD1 GPRIN2 GRAMD2A GTSE1 HAGHL HAS3 HBA2 HBB HES6 HJURP HLF HMGCS2 HMMR HOXA7 HOXC11 HSD17B6 HSPB2 HSPB6 HSPB7 ID4 IGSF10 IL33 IL34 INHBA INMT IQGAP3 ITGA7 ITIH5 JPH2 KCNH1 KCNK15 KCNMB1 KCTD14 KIF14 KIF15 KIF18B KIF20A KIF2C KIF4A KIT KLHL13 KLHL29 KLK4 KLK5 KNL1 KRT14 KRT15 KRT16 KRT17 KRT5 KRT6B KRT81 LAMA1 LGI4 LGR6 LIPE LMO3 LOXL4 LPL LRAT LRRC15 MAMDC2 MATN3 MCM10 MCTP2 MELK MEOX1 MEOX2 MME MMP1 MMP11 MMP13 MMRN1 MND1 MUC16 MUCL1 MYBL2 NALCN NCAM1 NCAPG NCAPH NDC80 NEIL3 NEK2 NGFR NKAIN1 NPR1 NR4A3 NTRK2 NUF2 OGN OIP5 OXTR P4HA3 PACSIN1 PAMR1 PBK PCLAF PDE3B PDZD4 PI15 PIGR PIMREG PIP5K1B PITX1 PKMYT1 PKP1 PLA2G2A PLA2G4A PLAC9 PLCH2 PLIN1 PLIN4 PLK1 PLXNA4 PPEF1 PPP1R1A PPP2R2C PREX2 PRIMA1 PROM1 PRR11 PSAT1 PTN PTTG1 RAB26 RAD51 RAD54L RAMP1 RBP4 RGMA RHBDL1 RIMS4 RNF150 RNF39 ROBO3 RRM2 RSPO3 RUMY1 RUMY4 RYR1 S100B S100P SAA1 SAA2 SACK1D SAMD5 SDS SEMA3D SERPINB5 SFRP1 SKA1 SKA3 SLC34A2 SLC5A1 SLPI SPC25 SPOCD1 SRMS ST8SIA1 STAC2 SYNGR3 SYNM SYT13 TDO2 TEDC2 TF TFPI2 THRSP TMEM220 TNFRSF10D TNFRSF18 TNNT1 TNXB TOP2A TP63 TPX2 TRIM29 TROAP TRPV6 TSHZ2 UBE2C UBE2T UHRF1 VSNL1 WDR62 XDH ZMYND10 ZNF334 ZNF695
Column: 12885_2018_4314_MOESM8_ESM.xls-union-Table_S3_Intersection_of_DEGs_in_hypo_and_hyper_methylated_groups
Caption: levels (expression value < 5) were removed from TCGA dataset, leaving a total of 11,**8**  Table S3. Intersection of DEGs in hypo and hyper methylated groups. (XLS 96 kb)

Genes (530): ABCA3 ABCA8 ACADL ACOT8 ACTN2 ACVR1 ADAMTSL1 ADCY2 ADCY4 ADCYAP1 AGPAT2 AHSP AIM2 AJAP1 AKR1B1 AKR1C4 ALDH1A2 ALDH5A1 ALDOC ALOX15 ALX1 ANGPT1 ANKRD45 ANXA13 ANXA9 APCDD1 APCS APOBEC3C ARFIP2 ARHGEF25 ASTN2 ATP6V0C ATP8A2 B3GAT1 BACE2 BCHE BDNF BHMT BNIP3 BRS3 BTNL2 C14orf39 C1QB C1orf35 C5AR2 C6 CA3 CACNA1A CADPS CAMK2A CARTPT CATSPERT CCDC178 CCDC181 CCDC60 CCDC80 CCKAR CCL1 CCL11 CCL8 CCT8 CD163 CD1B CD1C CD1E CD5L CD8A CD9 CDH12 CDH26 CDH5 CDK11A CDK5R1 CDKN2A CDO1 CDX2 CELSR3 CENPQ CEP15 CFAP107 CHL1 CHODL CHRDL2 CHST2 CHST3 CIMAP2 CLCA1 CLDN11 CLDN16 CLDN19 CLDN8 CLIP4 CMTM5 CNTN4 CNTNAP2 COG2 COL5A2 CORIN CPLX2 CPT1C CPXM1 CRCT1 CRISP2 CRMP1 CRP CRYAB CSAD CSRNP1 CTIF CTNNAL1 CTSA CUBN CUEDC1 CX3CL1 CXCL12 CXCL6 CYP11B1 CYP24A1 CYYR1 DAB1 DDAH2 DDR2 DEFA1 DEFB103A DEFB118 DEFB119 DENND2D DHX8 DIO1 DLEC1 DLGAP5 DMBT1 DNAH5 DNAJC6 DPP6 DSC3 EBF1 EEF1A2 EFS EIF5A2 ENPP2 EOMES EPHX1 EPHX3 EPO ESX1 EVC2 EVI2B EVI5 EVX1 F7 FAM135B FAM167B FAM193A FAM222A FAM43B FAXDC2 FBN1 FBXL22 FBXO39 FCER1A FCGRT FCRL4 FETUB FGF11 FGF2 FGF6 FGG FILIP1L FLG FLI1 FLT1 FLT4 FMO2 FOXD3 FOXL2 FPR1 FSD1 FSTL1 GAL3ST3 GAS7 GATAD2B GCM2 GDA GDAP1L1 GGT5 GLIPR1L1 GNA13 GNG4 GNL1 GP2 GPM6B GPR143 GPR150 GPR180 GPR32 GRIA1 GRM7 GRM8 GYPC GYS2 H1-1 H3C6 H4C6 H4C9 HAAO HAND2 HCN4 HDAC9 HES6 HLA-G HMGCL HOPX HOXA13 HOXA4 HOXA7 HOXB8 HOXD11 HOXD12 HOXD8 HOXD9 HS3ST2 HSPG2 HTR2C HTR7 IAPP ICAM4 IFT140 IGF1 IGF2BP1 IGFBP6 IHH IL15RA IL23A INA INPP5B IQCK ISL1 ISLR ITGA4 IVL IYD KCNA5 KCNC1 KCNC3 KCNC4 KCNE3 KCNG3 KCNH5 KCNJ2 KCNK17 KCNK18 KCNS2 KLF11 KLHL21 KLK3 KRT19 KRT4 KRT77 L3MBTL4 LAMA2 LCE3D LEFTY2 LEP LHCGR LMO3 LRRC3 LRRFIP1 LRRN3 LTC4S LTV1 LVRN LYN LYPD5 MACF1 MACROH2A1 MAGEA12 MAGI2 MAMDC2 MARCO MAS1L MBNL1 MBTD1 MCAM MEGF11 MEP1A MFRP MIA MKRN3 MLC1 MMP26 MMP7 MS4A15 MS4A2 MSC MT3 MTNR1B MUC1 MYH1 MYH4 MYT1 NCALD NDRG2 NEBL NEFH NEFM NETO1 NEUROD1 NKX6-1 NKX6-2 NMBR NOX4 NPBWR2 NPTX2 NPY NR2E1 NRM NRN1 NTM ONECUT2 OPCML OPRM1 OR10A5 OR10J1 OR12D3 OR1A1 OR1D2 OR1G1 OR5I1 OR5V1 OR8B8 OTX2 P2RY13 PAK2 PALM2AKAP2 PATE2 PAX4 PAX7 PCDH8 PCDHGA10 PCDHGA8 PCDHGB3 PCSK1 PDE9A PDPN PENK PGLYRP3 PHLDA1 PHOX2A PKIA PLD5 PLSCR4 POU3F3 POU4F1 POU4F2 POU4F3 PPEF1 PPP1CC PPP1R17 PRAP1 PRB1 PRB4 PRG3 PRH1 PRKAR1B PRKG2 PRLHR PRLR PRR18 PRRT1 PRSS1 PRSS2 PRSS58 PTGDR PTPRG PTPRN PTPRN2 RAB22A RAD54B RALBP1 RANBP3L RASGRF2 RASGRP3 RASSF2 RBM46 RBP1 REG1A REG1B REG3A REG3G RETNLB RFTN2 RGS17 RGS7 RIMBP2 RIPK3 RNASE3 RNF220 RNH1 RPL31 RSPH9 RTEL1 RUSC1 RXFP4 S100A3 SALL3 SARM1 SCARF2 SCG5 SCN7A SCNN1B SCUBE3 SERPINB12 SERPINB7 SERPING1 SIGLEC12 SIGLEC6 SIGLEC7 SIPA1 SIRPD SLC10A2 SLC10A4 SLC13A5 SLC15A3 SLC18A3 SLC19A1 SLC19A3 SLC24A2 SLC25A10 SLC26A5 SLC2A14 SLC30A4 SLC35G2 SLC43A3 SLC6A15 SLC7A3 SLC8A2 SNCAIP SNN SNRPA SNX32 SOAT2 SOSTDC1 SOX17 SPAG6 SPDEF SPDYA SPHKAP SPP2 SPRR2A SPRR2D SRD5A2 SRI SST SSUH2 ST8SIA5 STAC2 STAR STC2 STMN2 SULT1C4 SUSD1 SYCP2 TACR3 TAL1 TAL2 TANK TBX19 TBX2 TBX20 TBX21 TCERG1L TCN1 TDRD5 TEN1 TFF1 TINAG TLX3 TMCO5A TMEM139 TMEM156 TMEM158 TMEM207 TNFRSF10D TNFRSF1B TNFSF11 TNFSF18 TOB1 TOMM70 TOX2 TPM3 TRDN TRHR TRIM49 TRIP10 TRPM8 TSLP TTC23 TUBB6 TYR UCN UGT3A2 UTF1 UTP25 VGLL2 VIM VSX1 VWC2 WFDC13 WFDC6 WNT2 WRAP73 XAF1 XDH YPEL4 ZIC1 ZNF154 ZNF436 ZNF445 ZNF454 ZNF536 ZNF560 ZNF662 ZNF667 ZNF710 ZNF750 ZNF776 ZNF80 ZNF804A ZSCAN12
Column: 12885_2018_4314_MOESM7_ESM.xls-meth-test-Unnamed_1
Caption: significantly higher in cancer tissues than in control tissues (P = 3.05E-36) (Additional file **7**)  Table S2. List of DEmethylated sites. (XLS 105 kb)

Genes (59): ABCA8 ACVR1 AKR1B1 ALOX15 ANGPT1 ANKRD45 APOBEC3C BCHE CCDC60 CD1C CELSR3 CFAP107 CHST2 COG2 CYP24A1 DHX8 DIO1 DMBT1 EBF1 EPHX3 FAM135B FCGRT FILIP1L FLG GAS7 H4C9 HTR7 IGF1 KCNJ2 KCNK17 KLK3 KRT77 MACF1 MACROH2A1 MAMDC2 MCAM MT3 NEFM ONECUT2 PRKAR1B RFTN2 RGS7 RIPK3 RSPH9 SARM1 SLC13A5 SLC19A3 SOSTDC1 STAR SYCP2 TDRD5 TPM3 TRIM49 TSLP VIM ZNF667 ZNF710 ZNF80 ZSCAN12
Column: 12885_2018_4314_MOESM10_ESM.xls-p-infor-sig-Unnamed_1
Caption: were calculated using the risk scoring system containing the top eight genes (Additional file **10**)  Table S5. Correlated methylation site–mRNA expression pairs. (XLS 24 kb)

Genes (120): ABCA8 ACVR1 ADAMTSL1 AKR1B1 AKR1C4 ALOX15 ANGPT1 ANKRD45 APCS APOBEC3C B3GAT1 BCHE C1QB CCDC60 CCL1 CCT8 CD1C CD5L CDH12 CELSR3 CFAP107 CHST2 COG2 CYP11B1 CYP24A1 DHX8 DIO1 DMBT1 EBF1 EOMES EPHX1 EPHX3 FAM135B FCGRT FCRL4 FGF6 FGG FILIP1L FLG GAS7 GATAD2B H3C6 H4C6 H4C9 HDAC9 HOXA4 HTR2C HTR7 IGF1 IGF2BP1 KCNE3 KCNH5 KCNJ2 KCNK17 KLK3 KRT77 LMO3 LRRC3 MACF1 MACROH2A1 MAMDC2 MCAM MT3 MTNR1B NEFM NOX4 NPBWR2 NRM ONECUT2 OR10J1 OR5V1 PDE9A PENK PRB1 PRB4 PRKAR1B PTPRN2 RALBP1 RASGRF2 REG1A RFTN2 RGS7 RIPK3 RSPH9 RTEL1 S100A3 SARM1 SERPINB7 SIRPD SLC13A5 SLC18A3 SLC19A3 SNRPA SOSTDC1 SOX17 SPDYA SST STAR SUSD1 SYCP2 TACR3 TAL2 TDRD5 TMCO5A TMEM139 TPM3 TRDN TRIM49 TSLP TYR UTF1 VIM VWC2 ZIC1 ZNF667 ZNF710 ZNF750 ZNF80 ZNF804A ZSCAN12
Column: 12885_2018_4314_MOESM9_ESM.xls-p-infor-sig-Unnamed_1
Caption: The survival information and status of 1**9**  Table S4. Methylation sites that significantly associated with breast cancer prognosis. (XLS 38 kb)

Genes (14): ACVR1 ALOX15 ANGPT1 CELSR3 DIO1 EPHX3 KCNJ2 MACF1 RSPH9 SOSTDC1 SYCP2 TDRD5 TPM3 VIM
Column: 12885_2018_Article_4314.nxml--Gene
Caption: Top n genes were used to construct a series of risk scoring systems (Table **2**)  Prognosis-related genes of luminal breast cancerESCO2PACSIN1CDCA2PIGRPTNRGMAKLK4CENPAADAMTS14ACAN

Genes (10): ACAN ADAMTS14 CDCA2 CENPA ESCO2 KLK4 PACSIN1 PIGR PTN RGMA
Column: 12885_2018_Article_4314.nxml--Symbol
Caption: Top n genes were used to construct a series of risk scoring systems (Table **2**)  Prognosis-related genes of luminal breast cancerESCO2PACSIN1CDCA2PIGRPTNRGMAKLK4CENPAADAMTS14ACAN

Paper: PMC5896050
